Gene lists read by software from the paper's tables and supplementary files (Rummagene). Names were converted to human gene symbols, whatever the organism studied; row order is not kept.

Genes (2484): RAP2A PPM1K SMARCC1 LPIN3 PROCR ING2 IER5L USP18 EDDM13 HEXIM2 HDHD2 SLC2A4RG EEPD1 CLDN11 HSPA9 SLC27A2 PHLDA1 STAT1 TMEM100 MCF2L SLC12A9 OGT TWIST2 NRN1 SUDS3 MARK1 PMM2 DMKN CCNL2 CDK2AP1 GLYCTK HDGFL2 DDAH1 ERO1A CACFD1 SURF6 ZDHHC2 WWP1 CLEC4M SCYL1 TNFRSF10A AP4B1 BHMT2 E2F5 PTPN23 UBALD2 PIGX YTHDF2 CTSD RBM48 SHMT1 CCNG1 AGAP1 LRRFIP2 SQSTM1 DONSON SLC6A16 GPX4 CCDC91 PHLDB1 RNPEPL1 SMIM10 DIPK2B CENPN GNB1L DUSP16 EMILIN1 AARS2 ARRDC1 RGS2 ZNF771 TLK2 FILIP1L BAK1 SLC9B2 TNIP2 ARHGEF11 DTX4 TMEM185B ABLIM2 SLC7A8 PUS7 TCEAL2 ECRG4 KPNA4 CXXC5 PWWP2B CTNNBIP1 SLC39A13 MAU2 UCN CCL14 LTBP1 ZNF414 CACNB3 ARID5B ST3GAL5 WBP1 FBXO44 SYNJ2 HDX SELENOW TMEM70 ABHD17A MOB3C LRCOL1 CXADR CWC25 RPS6KB2 MED26 ZBTB22 CHD1 SEMA3E SOX12 HSPA8 SDC4 TNFRSF10B NBPF19 EGLN3 NT5M DENND6B STX4 SELL TFPI2 AMOTL2 UBC CCDC22 MSX1 HSPA1B ADGRL2 CRK LONRF1 MED30 BRPF1 CHADL DNAJB2 SAP30L CSF3 SCARF2 CXCL5 EDEM2 SLC12A5 GDPD5 PHTF1 IL17RB RFNG CHST11 HSP90B1 NDST1 MINK1 PCDHGA10 STK17B TARBP1 MAP2K2 CLCN7 RAB3IP TLL1 GCC1 NSMF SSPN TEAD4 AXIN1 BEST1 SEC24A TSPAN4 IKBIP TRIB3 HEXA CMC4 TP53INP2 ATXN7 GLS LY6E MED24 ACVR2B RUMY4 ATP1B1 TENT4A HOMER1 NECAP2 CCDC106 PTP4A2 GCAT PARP3 GOLGA8A NEU1 CCZ1B CRLS1 DUS3L CIDEB MMP15 CTBP2 GMPR MRTFA POLRMT PAQR4 RDH5 ZNF641 GSTZ1 HAGH CHD1L TGFA CABLES1 PNP PLXNA3 RHBDD3 RRAS CRELD1 ZNF670 HOMER3 HRAS ITGB5 TRIM37 RCC2 GIGYF1 EGR3 IFNGR2 PDRG1 GPATCH3 LHFPL6 TRIM22 SLC67A1 RAB6B TRIM7 STRIP1 EIF3B RGS5 ISOC1 AP1B1 MT1G NR6A1 BAMBI ARHGAP26 WASHC2C SELE RUVBL1 CALHM6 CHST2 DCLRE1C CUEDC1 DYRK3 NAA16 VASN ELL PTMS MSANTD3 NSMAF KATNA1 C1orf52 FADS3 WHRN ARHGAP10 C4orf46 CEMIP P2RX4 NME2 MAP3K6 LEAP2 CDC42EP5 CFAP184 KLHL13 MAP7D1 NAGLU IL2RG ZNF223 RAG1 TGFB2 MARVELD2 PIEZO2 FBXL6 RNF139 SLC1A5 C1R TTC38 SLC35F2 IRF2BPL LMO2 CCDC88B EFNB2 CSGALNACT1 LDLRAP1 RGL1 WFS1 EVA1B MAPK8IP3 PC PCDH15 E2F6 CHORDC1 EMILIN2 PHC2 MEI1 IRF9 MYADM FAM117B RNF144A MYL5 PANX1 FSTL1 SGMS2 ARMC5 ITPK1 AUTS2 FJX1 MDK SGPL1 HSPA4L MERTK FRAT2 DAPK1 AJUBA HDAC10 MRPL18 IFIT3 IKBKE CD44 PDK1 FBLIM1 KAZN TUBA1C AKAP12 SLC52A2 NSD2 FLNA INO80B ELP1 ARHGEF10L HSD3B7 PDE4A ARMC10 PNRC2 TMEM88 KLHL5 YBX3 NINJ2 TFRC CTDSPL CRY1 SRRM2 CCL5 FTH1 NPIPB15 UHRF2 ANTXR1 KLHL15 TAP1 CORO2A IGSF8 ZNF837 ABHD15 MROH6 LRRN2 LASP1 OSBP THBS4 GPT2 CUL7 LRG1 STEAP1B NRARP BAIAP2 ARID5A BIRC2 KLHL29 CITED2 ORAI3 AFAP1L1 TAF1B GTF3C4 SRGN AMIGO2 TRADD NBPF20 TIPARP DUS4L CNOT9 NR2F1 RGS19 PSMD9 HNRNPH1 TINCR EIF2D RNF227 CDC25B DOCK8 TARS1 GPR157 MBD3 NRGN NFKB2 RPL39L GSDME FOXO1 GULP1 RASA4 BNIP3 NUAK2 THAP2 PRRT2 FBXO2 ADAM9 GPAT3 LRATD2 MED13 CCDC28B LSM12 HP CTTN SLC35D2 MYO5C PATL1 MYLK TPGS1 SULT1A1 ACVR1B FGL2 RALGAPA2 RELA RNF207 LURAP1L RNF19B RELL2 GUCY1A1 PSMA6 NKTR YTHDF1 ZNF442 ISYNA1 DIP2C OBSCN ATP23 NEK4 ZNF394 SLC5A6 KCNE1 SNCA LRRC32 PPP1CB SCUBE3 NAA35 TTC39C BYSL SEMA4A EZR FOSL1 PRKCZ GRTP1 EHBP1L1 COX18 LYZ MT2A EHD1 FOSL2 FUT4 PRICKLE3 MTCL1 MT-ATP8 TYSND1 PLEKHB2 ACBD3 TFB2M SPIN2B ZCCHC3 KHDRBS1 NANP GADD45A WDR5 ME3 GLT8D2 ZNF266 TSC22D1 ZNF711 BICRA CSF2RB LGALSL TBC1D12 PCDHB16 DNAJB6 DSP COL6A1 RCC1L ICAM5 CNNM4 RPP21 ASRGL1 BRD4 HES4 HDAC4 SMURF2 BAZ1A RFX2 RAD1 SPON1 RAB12 IRF7 MED12 KMT5A HVCN1 SSBP4 PDK4 CLN3 FAM107A GNAI2 DNAJA4 CCL2 WDR55 PRDM11 CSF1 AKT1 REXO5 PAK3 KLRF1 UBAP1 PLEKHA7 MCL1 COP1 NUP50 BBC3 TAF5 ARL13B ATPAF2 CD4 CPNE8 LIN37 NFKBIB APBB2 SOWAHC TAF4 FASTKD4 ITPKC CHL1 ZBED1 CAPG MXRA7 TNFRSF1A CHERP GABPB1 C7 RTL5 VWA1 AKAP8L SMPD2 TMEM238 STIP1 TLE3 ORAI1 SLC3A2 HAUS7 FZD10 BOD1L1 IGFBP2 C1QTNF4 GSTM2 TRIM16 SERPINB8 ABI3BP PPP1R9A FKBP4 RASEF SEMA6C ZNF778 CD24 TBKBP1 FBXO30 GABARAP EED ETF1 HIF1A MX1 KAT2A CHDH PAQR7 NTF3 RUSC1 PPP1R14B TAF5L NBPF3 NUDT4B GPRC5A SLC38A7 BATF SIK3 TIGD1 SYNGR1 IFI27L2 PIM2 NPY1R VEGFC SHANK3 FERMT3 USP6 STX16 UNC93B1 PAFAH1B2 GBE1 SHF CPOX MUC1 MAFG PLOD1 PLCE1 PISD TAF13 CHST7 PSEN2 CLCN2 CEP15 PCSK5 LBP IFRD1 CD81 ZCWPW2 NKIRAS1 CMPK2 GAP43 RAB11FIP5 FAM107B RNLS EFHD2 ROGDI PGF AREL1 C1orf115 JCHAIN RASSF5 TRAPPC3L GP1BA ZNRF3 LIMK1 FAM184B ABCA1 HERPUD1 NBPF9 BARX2 HIVEP1 CHMP4B PABPN1 HSPA2 ORAI2 B3GALNT1 QTRT2 ZNF736 YTHDF3 DNAJA1 RFWD3 BLVRA SEL1L3 CACNA1F ZYX PPP2R3B SOD2 PPP2CB TSR1 ZNF775 HMSD CLSTN3 APEH ACOT7 SET FBXL12 AK8 MIIP AKAP17A PEBP4 TICAM1 LYSET SEPHS1 CNTNAP1 EXOSC3 UBTD2 TNFRSF9 DENND2A CAD COL12A1 IRAK1 XYLT2 PPAT ZNF512B EDC3 APOBEC3C TSC22D4 ZXDB UCHL1 RRP36 MLEC TRIP6 ABCA5 NME4 MORC2 POLR2J3 NFE2L3 ZNF740 CACHD1 DHRS3 PARD3 RWDD3 STC1 NYAP1 ACTR3C BST1 C9orf72 MALL EIF1 OGFRL1 PYCR1 USP42 URB2 VCPKMT SAMD4A ZDHHC23 NRAS CYB5D1 NPEPL1 IGFBP6 RYBP LRRC27 CHIC2 KHSRP LRIG3 PKNOX1 PPP1R18 SAC3D1 NBPF1 RASL11A MAPKBP1 H1-10 CTSL GAK BOK ANKRD9 RHBDL2 EPOP SESN3 GCHFR MYO9B COQ10B ECI1 RASIP1 TST DNAAF5 SLC36A4 ACVR2A INTS1 COTL1 COL8A2 PTGR1 PSME2 CNKSR3 PILRB UBE2A FBXW4 TNRC18 LY6G5C GNAS PPP2R5D PCDH10 CCDC149 NUPR1 TRIB1 USP36 ITGA2B NPIPA5 ZFAND5 SLC60A1 RRP12 RAP2C ZNF662 ZNF554 ARHGAP23 SAT1 COQ9 LONRF3 SRR UAP1L1 ZNF586 SOCS2 AASS SEC16B HNRNPL PTGES HRCT1 TRIB2 SLC39A14 MRM3 RILPL1 DAP TP53I13 HSPH1 PRELP CAPN15 PPM1J GNAI3 OLFM1 PLEKHG2 GMPPB RGCC SELENOS NOP16 RTN2 UCP2 ERN1 CCDC18 PLSCR1 MAPK3 RTN4RL1 KDM6B MITF USP2 ANKRD13D DUSP7 DDX47 BST2 TDP1 MSC PRR5 ARFGAP2 NXF1 ZNF317 ECHDC2 POLR1G C1orf216 SNRPA1 TAF10 MICB PKN1 OTUD3 CHKB NUP42 NPPC DCLK1 ATF7IP2 NTN1 KCTD10 EPHA2 PITPNC1 RNF4 PPIF PHF12 THY1 RRN3 BACC1 STX11 PHLDA3 NCOA1 STAB2 ZUP1 CRYAB RARA SLC20A2 ITPRIP IFI27 NTN4 CHKA KLF4 FOXO3 SAMD1 PPRC1 ELAVL1 CHAC1 TFIP11 AKIRIN1 WDR18 RASSF4 MAP3K10 MAPKAPK2 BEX3 MAP2K1 LAMTOR3 NSUN2 ANKRD29 PCLAF VPS9D1 ITM2C BRAF C1orf56 HYI KLHL2 DHRS4 ADAMTS4 BATF3 NPHS1 PIP4K2A ZNF263 SHPK FEM1C PEX6 SPATA20 EPB41L1 COBLL1 MYOM2 CXCL2 IFRD2 PMAIP1 FBXW5 FEZ2 SH3RF1 MID2 DNAJB9 TCEAL9 CGAS FAM169A CITED4 OCLN CKS2 GDF11 NFIL3 TTLL4 ZNF358 CYP1B1 SENP3 NCEH1 APOD PDLIM2 IL6 RIT1 LIMK2 ABL1 PLOD2 VRK2 CSNK1D ATOSB FAM229A PACSIN3 FAHD2B RBBP6 SLCO3A1 GEN1 OAZ3 HMGN4 SERPINB9 ACTA2 TCF15 SMTN RUNX1 IDUA SMAP2 ACAP3 CUL3 HYKK YY1AP1 ING1 RCAN1 TGIF1 PANK2 SLC35D1 TXLNA PAN3 ARMCX1 PAOX IL32 CCN2 TRMU FAF1 INF2 ARK2N COX10 S100A9 ZNF846 CTSZ PLEKHJ1 MARK4 ADAM33 SEPHS2 MBD2 ZFAND2A MAFF SNX18 CDKN1C MGAT1 PROSER2 NEDD4L DNAJB4 HOXD3 HEY1 RIN3 ATAD3A SRRD CDV3 PGAP6 ZC3H3 BRI3 TIFA C18orf32 LGALS3 ZNF395 VPS37C C5AR1 RBPMS2 AGPAT3 LTBR NEURL4 PALM2AKAP2 MEN1 BCL7A SEC16A RSL1D1 TNFAIP8 DCP1A BIN3 PALM SLC25A44 NKRF HK1 TTC21B CHRDL2 AVIL BCAR3 LASP1NB HMGA1 SNRNP25 AMBRA1 TMEM132A HYPK PGP TTLL3 GIPC2 ERO1B APPL2 DMPK JUND RGS16 LGMN PTPRS NR1D2 CSTF2 SLC18B1 KCNB2 AMFR TMEM220 LAMC1 TRAF5 SLC39A8 NR1D1 FKBP9 ICAM4 HSPD1 NINJ1 TTC7A GRK6 WDR81 EZH2 CCNG2 USF2 CCDC57 RBBP8 SLC25A42 PCSK6 KDM6A MXD1 CHST3 TANC1 GPS2 UAP1 NFKBIZ AVEN FBXO11 TP53INP1 KHK NHERF1 BCL3 PPP1R15A MRNIP SRSF6 C8orf82 AMD1 CEBPB HTRA1 STX3 HIVEP2 FOXK2 EIF4ENIF1 EVC2 CLIP3 SRC COL9A3 UBD POLD4 TLE1 SFPQ NECTIN3 SAMD10 STARD9 CDYL2 MB21D2 ASXL1 PIM3 ANGPTL4 ZNF496 ISG15 WEE1 EOLA2 RPS2 FES SIK1 CPTP ZFTRAF1 ZBTB5 USP32 SYT17 CYBRD1 BRD1 HSF4 SLCO4A1 FLYWCH1 BMP2 NCAPG2 LOXL2 NAA15 PTPRJ C11orf96 GJC2 AGAP3 SHC1 CEBPD ZNF433 ADAMTS10 INCA1 KITLG CPXM1 KANK3 RNPEP FBXL14 CCDC9 KATNIP NCLN MLLT11 ASMT CTNS PLCXD1 CARMIL1 HMCN1 DUSP2 C1S ANKRD16 ALDOA PHLDB3 FAM3B PLXNA4 MFSD12 CTU2 ATAD3C ARID4B ATP1A1 EMCN FASTKD3 IRF2BP1 B4GALT1 ABRACL SPHK2 CIITA TMEM64 SYDE1 GCNT4 ZNF831 PDK3 TACSTD2 DHODH KIFC2 AGFG2 DTX1 LRRC59 FDX2 TWNK NR2F6 WDR45 CMTM6 PCDH17 CLGN SEMA4F EYA3 GATD3 UBE2S RNF185 IMPDH1 LZTS2 CTSK CAMK1 CCAR2 SNF8 PSD3 EPSTI1 EIF4A1 NOP2 LAG3 CETP MME ATPAF1 MAN2B1 ARL8A POLE SLC9A1 ADGRE2 CCM2 PLXNB2 PSMC4 RPS6KA4 FAM89B PHETA1 RFLNB RAB33B SSH1 IL34 ARSB FMOD ITGAV NEK8 JMJD8 FAM117A JAK3 TCAP MCC SCN1B ZBTB21 RIPOR3 PLCG2 PIGA DUSP5 PER3 CHUK NIBAN2 TMEM47 LHFPL2 ARNT2 UBE2W C19orf47 REXO4 PHKG1 SPIRE1 IGFBP3 YPEL3 C1orf50 TRIM54 SEMA3B CENPL PPP1R3G TBCCD1 CXCL8 BNIP1 PPP1R15B COL8A1 RAB40B STRN3 ZNF319 PAWR CSGALNACT2 TM7SF3 F2R LYPD6 CDK18 PPP1R35 OSGIN2 MAZ FBXL18 SPATA6L TNC BAX SACK1G ADAMTSL1 CENPV PPP1R3F GPR37 TPM1 SHROOM1 RAB11FIP3 KCTD5 FCGRT PER2 AGMO CEP76 SUMO4 PRR7 TMTC1 P4HA2 PLAGL2 BTBD2 HIC2 MMEL1 ADAM32 PELI2 BEND7 ZSCAN31 ANO8 TRIR HYAL3 CADM3 DCUN1D3 TRIM5 SSU72 IL10RB RIOK2 B3GNT5 CRELD2 MARCKSL1 PTPMT1 NPAS3 SLC49A4 ARG2 PDGFA GRIK5 HDGF CYLD GLIS3 PPM1D YJEFN3 ZPR1 FOXC2 EP300 GPR137 TRAF2 MTFR1L TRMT6 ZNF385A PCBP4 PRKN HIP1R TNS3 PLEKHH3 H2BC11 BTN2A2 RNF187 NSMCE3 DAGLB SPHK1 TPBG GAD1 ADGRB2 SAMD13 FDX1 DEAF1 C20orf96 EIF1AD PSMD11 PLLP ELOA N4BP1 ZNF267 GLRX OSBPL1A BIN1 ADAMTS18 FAM91A1 WNT2B H6PD CDO1 FASTKD5 ELP5 TGFB1I1 SLC12A7 THEMIS2 P4HB VAC14 PELI3 RAB21 ERI1 ALS2CL ECHS1 TP53RK CD302 KBTBD11 MPND MAP4K4 WIPF3 IER3 LRFN4 GLDC SDR39U1 ADGRL4 BTG1 ARK2C ZBTB47 CES4A OTC VCP GSK3A ARHGAP27 MX2 AP5B1 OSMR CXCL11 PTPN20 TBC1D30 CALR PLAAT1 ARIH1 GNL3 SLC4A7 BTG3 MMP24 SMAD7 CFD BOD1 ZRANB1 RNASET2 PRICKLE2 CLDN5 APBB1 DMGDH DNAJB11 DUOX1 NUDT9 HSPA14 ARFGAP1 FSTL3 ZNF232 STK17A APH1B PDCD1LG2 FIRRM SIN3A ZBTB1 SEH1L PLEKHF1 ZIC2 GNA13 PDIA6 TMEM273 TEX10 RACGAP1 COL6A2 ZFPM2 SLC30A7 DUSP6 KCNJ12 VSTM4 LARP1B LMF2 MEGF6 XBP1 MAP1LC3B WHAMM VANGL2 PCGF5 C19orf12 AK4 RBKS LACTB COMMD5 DBP ABO PRDX4 ANKRD37 PI4KA MICU3 RAB8B KYAT1 SNX25 MDGA1 LARP6 MCCC1 CCDC117 EME2 GEM NOCT CDC42SE2 ADAMTS5 PDPK1 ATF5 TEAD1 USP7 MLF2 SPRY2 FAM131A MARCO ACHE CBX4 VEGFB NBPF15 DGKD ZNF618 BAP1 CD83 TOP1 SNN DCLK2 SMIM3 TMTC2 MRPL23 ZSCAN2 PRKCA ADGRG1 MDFIC FBXO48 KIRREL1 HDAC9 ISOC2 HSPA4 SERTAD2 SBNO1 HHEX DTNB GSE1 TRIO MIX23 SP3 UBQLN4 CACNA1A MATN2 SLC2A6 C1orf122 BACE2 USP12 HSD17B11 SH3GLB2 ZXDA EPDR1 IGF2R FBXO6 SRM PRKX RDH10 GPATCH2L DIXDC1 LRRC75A DNLZ E2F4 UGCG RHOF PLIN2 PJA1 ZBTB7B KLF10 ARHGEF40 POLR2D SLC27A3 TCF3 POLDIP2 MAT2A TAMALIN TGFBRAP1 MAP3K14 MAFK CD38 AMDHD2 DBF4 ENTR1 TSPYL2 SHB ZNF318 H2AC6 SULT1A3 CPT1C HACD1 NAV2 EPOR ADCK2 FUOM TMEM150C OSER1 TBC1D24 PLA2G5 MEST CIART KIAA0040 GHRL SNAI2 KDM2A STMN1 PLEKHA3 UPK3B CD276 PHLDB2 TUFT1 VPS26B FAM241A RMC1 PCDHB4 DSEL MACROD1 INTS6L IL17RC NUMBL ACOT2 TUBA4A ZNF787 B4GALT5 TENT5A NEO1 TBK1 CCDC61 STX1B GPHRB REP15 KIFC3 ARL6IP1 F8 LRRC37B ARPC5L ZDHHC14 ATXN2L PIGO URI1 FGF2 METRNL WTAP TTLL12 GPM6A PHF10 COL18A1 GALK1 FEZ1 GGT7 ANGPT2 TPM2 CDC42SE1 SORBS1 EPS8L1 ADAT3 PIM1 REM1 SS18L2 SLC45A4 GNE PDSS1 BIRC3 PHF23 PRELID1 ABLIM3 BNC2 GNAL ASB1 SERINC5 SNX21 DBNDD1 DHRS13 SLC33A2 TRAF4 COG3 MRTO4 SLC22A5 CASTOR1 MIB2 ZNF385D ZNF503 FBRSL1 SIAE NXN NCOA3 MAGI3 DLK2 SAP30 CR1L PIP4K2C TXNDC5 WDR45B OSBPL10 CSNK1G2 CACYBP ZNF219 RRAD RP2 CTU1 SCUBE2 TMEM121 DENND4A PDE6G ZNF789 PRXL2A GPIHBP1 PXDC1 ZNF697 REPIN1 JDP2 POLR1B STK11 GPR68 TYMP PTOV1 RAB39B GALNT16 RNF24 TTC7B ADISSP LGALS1 TADA3 ZNF805 PLIN3 ANO9 IL6R LIFR H2AZ1 HSPA5 LATS2 MED16 HLX ACCS POFUT2 SLC31A2 SLC66A2 KCNQ3 TMEM38A RALGDS ZNF653 LRRC8B BCL7B BAALC FAS RHOD CLN8 CEMIP2 C1RL STXBP6 BHLHE40 ZNF418 SMPD4 RSAD2 RPS6KL1 INO80D RAB42 PTTG1 HEXD LRP3 PRUNE2 KIF5C SCAF4 RNASEK CCNQ STRN4 ACACB SLC10A7 ARF6 CPNE5 HSPA1A EDN1 TNFRSF1B TNFRSF10D ARF5 PAG1 TOP2A B3GNT9 CXCL1 TSPAN10 RASGRP2 KRT18 TBC1D4 SBNO2 DDX51 NMB EIF3C PPP1R12C FBXO5 AIRIM TMEM259 IRX3 CYB561D2 DNAJC5G CIMAP1B KCTD15 NBPF14 MTMR14 VAV2 HMOX1 ZNF579 ATAT1 OSBPL3 NUP98 ADA NAT14 ARHGEF10 HAS3 CDC42EP4 SFXN5 NMT2 UROD CHRM3 RAPGEF3 TAF7 TCTN3 BMAL2 KCNJ14 GGT5 CACTIN MIDEAS MXD3 TP53BP2 CFAP69 EBPL MLF1 ADNP2 TMEM217 MYO1C ZFHX2 DDX39A MPP1 ZNF222 ZNF81 ARPC1B KATNB1 REPS1 RABL6 EDEM1 MTSS2 SETD1A MTA1 RETREG2 CEP19 TRIM44 PRNP CCL20 COPZ2 ZNG1F CABP4 EIF4EBP3 NFATC2 KCNIP1 WTIP SH3BGRL2 SIAH2 THRB AHCY PLK3 CIAO3 RBM38 INTS7 C2CD4C ABHD3 IPO4 NAMPT LAT TBCC SLC25A29 HOXD11 HBP1 CPXM2 SHC2 PTGS2 ALKBH1 RBM8A TOB1 FGFRL1 N4BP2L1 RIPK1 NFKBIA ZFP41 THSD4 ADAM19 SESN2 GRINA UCKL1 RIOK1 ZNRF2 EIF5 SEC22C MIDN REC8 SRSF10 SLC45A3 CCDC167 CCDC120 ADNP FXYD2 ADGRA2 PPP6R1 ASAP2 TTC9 KMT2B TADA2A GRWD1 STK39 YDJC SORBS2 SLC25A22 QTGAL ANXA3 TCEA3 S100A3 ZNF853 NR4A3 MAGED2 AKIRIN2 NKX3-1 HOXD10 ZNF282 POLD1 STARD3 UPP1 SUPT6H USF1 GTF3C1 CDIPT HSD17B14 ZBTB24 SELENOO TRIM14 VWF POMGNT1 ZNF473 SLC52A3 EAF1 CC2D1B SLC25A25 TNFAIP3 RIOX1 SLC67A2 TRIM59 ID4 ITGB8 WNT5A ETV6 WBP4 RECQL5 ZNF620 CDH22 RNF138 CASZ1 SGSM3 BTBD6 DDOST SLC27A4 RRAGC FLCN LGALS9 HIC1 ZNRF1 TBC1D20 DHTKD1 NBEAL2 GAS2L1 RNF215 GPX3 GTF3A CNP ZDHHC8 TPRN ODC1 SLC39A4 SPACDR ANKRD10 SMURF1 SMYD4 GUCY1B1 DRAM1 PPT2 ARL4C AHCYL1 ADM2 WDR43 MRTFB MSL1 SPNS3 MSH6 PLD1 PDCD7 JAG1 SAMD14 DEDD2 ZNF12 VSNL1 PTGER4 B3GALT6 SLC29A3 RIGI ZNF354B SDE2 MAPK9 SLC49A3 AXIN2 SAR1A ZNF322 LINGO1 CYB561 OGFR PTDSS2 FLVCR1 KLHL25 MXD4 GMNN OSBP2 MAP1LC3A EGLN2 CLEC2B CLP1 TRAPPC14 PLEKHA2 VCAN RIPK2 MTHFD2 UBA2 TUBB2A TNFSF12 MTURN MGAT4B CES1 FBLN5 STOM IDNK B3GNT2 RGS3 KHDC4 FDXR RFTN1 SOD3 MALT1 MTRF1L PTGES2 ARID3A PDE2A PCCA P4HA1 VPS37D STUB1 GDF15 CMTM8 IFIT1 GFPT1 AFG1L STIMATE ACOX3 NFKBIE LAMB1 BLOC1S4 IL27RA UBE2D1 ABCD1 TRMT10C PRKAR2B NGDN KIF13A PIDD1 NFATC1 CDYL CLUH ACKR1 TSR3 PPARA ITPR1 IDH3A CDKN2D SRSF3 IRAK2 EMB GIPC1 AKAP19 RNF166 TRAPPC5 MAP3K3 CRYBB1 CALU TMEM44 CLIP2 CCDC136 SLC38A2 GTPBP6 FNIP1 SEZ6L2 OMG ARSJ RELB KHDRBS3 PCDHB13 TGFB3 RARRES2 ZBTB2 SIAH1 POU6F1 RELT MYOZ3 UBE2V1 PDE4B PFKFB3 CCDC85C ZCCHC8 RFXAP HLA-DRB5 LHX6 PDGFD UNK TRAF1 ZNFX1 CEBPG CCDC28A FRS2 ANKLE2 PAQR3 C9orf40 EMID1 ARMCX2 DUSP14 ZSWIM6 RIPOR1 CD99L2 RCL1 MLYCD MOSMO LITAF LYRM1 FAH CDK17 TRAF3 ZNF334 CFAP263 RNASEH2A JMJD6 DEGS2 LIN52 GBA2 ALAS1 ACADVL EEF1G C17orf58 RIN2 BEX5 DOT1L YRDC NENF DUSP8 HNRNPM MEIS1 P3H3 ZBTB7A ULK4 PARP11 AMPD2 PRR5L BRD2 PPARD INSIG2 CEP85L PNRC1 NDN CEP128 ANXA1 RTN4RL2 SLAIN1 SNX9 SLC25A33 ZNF385B FICD HAPLN3 NFKB1 TMEM74B UBR4 TCEA2 HPS6 SIRT7 MAPK12 IRF8 MAP3K13 MRGBP RAB24 UPF3A PDIA4 GALNT18 PKDCC CXCL3 TBC1D9 ZNF587 TMED1 LOC102724594 NCOA7 REL MIGA2 C2CD4B TSHZ1 ICAM1 GCH1 RNF169 NCK2 NHSL1 CDC34 MTFP1 DCAF10 ENAH ZER1 IRS2 NPTN CSRP2 ADAMTSL4 BEX2 CDC42EP1 SEMA6D AK1 AHSA1 PYGO2 EPHX2 AGAP6 SPARCL1 MCRIP2 CCL19 G0S2 ARHGAP28 ACADS NECTIN2 ALYREF SRSF9 GSTM4 MAP2K3 CLDN10 EID2 CSNK2A2 ZNF649 SLX9 FCGR2A MAP3K9 NAB2 CARS2 GLUL TNFAIP2 TNFSF9 LRATD1 AKNA VCAM1 FERMT2 HSP90AB1 SLC25A32 PAGR1 SLC41A1 SLC50A1 CNNM2 HROB B4GALT2 ZNF598 SLC44A3 ZNF692 BCO2 TGIF2 KANSL2 SPATA2L TUBB4B GPRC5C IVNS1ABP CD79B EIF3J SEMA3F CPE ZNF124 CARHSP1 MBOAT7 CBFB DNAJC21 SSBP3 GPSM1 ZNF674 SEMA5A KCNK5 GPR161 RBP5 IFNAR2 FAM162B ANKS1A FXYD7 EEIG2 CCDC138 RAB3IL1 B4GALT3 LMNA SLC19A2 METRN SLC25A51 ARVCF PXMP2 COPRS CPSF4 NPL UBE2M BCL10 COCH SLC35D4 EGLN1 TSTD1 ENPP2 PHKA1 ASAP3 MYRIP ZNF568 GRK4 STMN3 TRAF7 APOM ZNG1A PDCD4 MCTP2 RCOR1 ZMYND19 POLR3D PPP1R36 CDK7 FTL C8orf58 SENP5 AP3D1 GALNT13 FUCA2 ZNF276 SP6 MICALL2 RFX1 FBLN2 REPS2 TMEM25 CST3 RNASE4 ADAMTS12 TBC1D2 PLCXD3 EMC9 OSGIN1 LMCD1 TCP11L1 BAG3 BSCL2 FGF11 CD52 HGH1 ERRFI1 PPP1R14A SIPA1 C1orf21 CDK11A CYSTM1 CRHBP CTTNBP2 IER5 EFNA5 TAF1C UCK1 HNRNPF CERCAM RASAL2 TMEM120B KLRG1 IPMK ZNF593 ZNF688 CRTC2 ADAMTS9 FNDC4 PLSCR4 MEX3A ZFYVE26 ZNF256 ZNF746 UBXN8 KLHDC8B LCMT2 PUS1 ZC3H12A PYCARD TRIM3 ZNF628 AEBP2 ARSA DGAT1 IFT70A CREM DPYSL3 TENT5C LMNB1 PEG10 DNM3 RAB34 DDIT3 SCG3 TRIP10 CELF2 PAM16 BCL7C TVP23B ZNF140 ZFX TNIK GSAP SAV1 TAF6L MFAP3L H2AC25 CNTNAP3 SPINDOC RND1 HMBS CCDC102A PDXK NUDT19 SLC26A11 RCN3 PKP4 CNOT11 FAM184A RBPMS PSMD2 RFK THSD7A GMIP SLC4A2 OTUD4 MEOX2 LDLR SRGAP1 SNX33 SMARCA1 HSPA6 PTCD1 MIMS1 ZNF462 MCAM KCNJ2 DPP4 OTUD5 PRSS23 ATP11A ENTPD6 XAF1 ZFC3H1 ZNF71 STS TMEM150A DUS1L TMC6 VEPH1 STRADB PELI1 ALG11 MRAP2 HSPE1 MMP16 NT5DC2 GSTO2 PIK3C2B KLF5 DLC1 RILP TAGLN PHLDA2 CLEC4G PSTK BRD9 CPLANE2 NTS MYL9 DYRK1B SLC22A23 ZBED3 SCARB1 ABL2 GMFB HSP90AA1 TRMO MKNK1 NFKBID INSR OTULIN DHX33 EPAS1 RSPH4A NR1H3 SREBF1 MEX3D PNO1 SELP OTUD1 TEF FOXC1 ZNF48 GZF1 PLEKHM2 DTX2 MAPK13 SGSM2 ACTR8 VEGFA PDLIM1 AEN GALNT15 EMC1 LOXL1 RINT1 EIF4E3 TBC1D22B APAF1 IRF1 NDUFAF6 JMY EDNRB MCMBP STX10 MAP3K8 BCLAF3 LAP3 BACH1 FMNL2 SLC30A3 TLCD3A GLRX5 PARD3B ANKRD44
Column: 41467_2025_64981_MOESM3_ESM.xlsx-downregulated-c1_Medullary_capsule-lining_LEC

Paper: PMC12623973 (part 3 of 4)
